Paper: PMC8720242
Gene lists read by software from the paper's tables and supplementary files (Rummagene). Names were converted to human gene symbols, whatever the organism studied; row order is not kept.

Column: 41375_2021_1331_MOESM2_ESM.docx-0-Gene
Caption: We identified 35 patients that were born in the state of California from **1**  Supplemental Table 1
Genes (26): RIT1 SAMD9L JAK3 RAF1 ASXL1 MAP2K1 RAC2 KRAS EZH2 RRAS ZRSR2 GATA2 BRAF ETV6 SH2B3 SAMD9 NRAS NF1 SOS1 DNMT3A RUNX1 CBL RRAS2 PTPN11 FLT3 SETBP1
